Gene lists read by software from the paper's tables and supplementary files (Rummagene). Names were converted to human gene symbols, whatever the organism studied; row order is not kept.

Genes (829): UCK2, CUEDC1, HEATR5A, MTHFD1L, MCF2L2, ATP6V1E2, SERTAD2, TRPM2, ABCG1, ARTN, SHISA5, SLAMF8, SVBP, HLA-DMB, SLC36A1, SCRIB, FOXP1, GAPVD1, LMBR1L, EXOC4, TAGLN3, UBR4, NME8, GPANK1, INPP4A, PLCXD2, MFAP3L, CYP19A1, PRKAG2, EIF4G3, RNF111, TEKTIP1, PNPLA2, SAMD4A, SYCN, OR51B5, PHF10, B3GNT2, GABRG3, RNF8, KLC2, MAPK14, NR1H3, PROSER2, TMED10, RAB44, MS4A6A, ANKRD33B, AP2A2, BLM, IPO13, RNF11, OGFOD3, ARID3A, QSOX2, RB1CC1, ZNF618, CPNE9, ELN, PTCH2, PARP12, FAM47E, TXNRD3, ABTB2, ARHGEF25, SHE, SPIN1, RORA, CRLS1, TBX3, HHEX, JADE2, PHC2, SORT1, HEPACAM2, MYOF, MCTP1, FCHO1, RABL6, C10orf105, FAR2, TDP1, TTC9B, TET2, SLC31A2, MEST, TMEM68, CST2, FGF14, PDE3A, OLA1, LMTK2, PLD3, NEDD4L, TOX, SNED1, LRG1, RASA3, SCIMP, GNB1, CD82, FHAD1, MORC3, TDP2, MARVELD1, RUBCNL, DYRK4, PML, LIMK2, TNS2, DYM, KAT6B, CARS2, TENM2, ACP3, EXOC6, MEX3D, ETF1, TMTC1, DENND1A, ANKRD13D, ZFP2, TTC8, LEP, RBM20, NCAPG2, ZMYND8, TRIM27, PLA2G4F, SPIDR, DCAF17, KRT72, NUMA1, HTRA4, TTN, RAD52, RANBP3, TIMP4, PROM2, PTPRG, SLC7A4, BRI3BP, PPT1, CRNKL1, ARHGAP26, ARSB, ZNF438, CRIM1, SLC22A5, CPSF4L, CEMIP2, ITSN2, LGR6, RBMS1, FBXL18, SPMIP4, RERE, COL26A1, C2orf72, ENTPD1, MAML1, LSM4, CHCHD6, C1orf21, PALLD, TREM1, ATP8B4, BABAM2, PSAT1, UBN1, UCHL1, FOLR3, ALOX5AP, FAIM, UQCC1, TVP23A, MCU, TPST1, ACSM6, DCANP1, KIF1B, DOCK4, GABBR2, PRKCH, CFAP45, MIPEP, FAM168A, ARHGEF10, SPAG9, CRIP3, PIWIL4, SLF1, PIK3C3, SVIL, DAPK2, SLC67A2, AIF1, DGLUCY, CLU, SLC39A11, CORO2B, NEDD9, BMP7, PTGDS, P4HA3, FIG4, PLAU, DHRS9, TPM3, CAPS2, MACROD2, RTN2, CAPG, NET1, FAM169A, SGMS1, SLC25A37, ROR1, AKR1C3, AQP9, WNT11, IRF8, RCSD1, GFRA2, PUS10, DYNC1H1, SGMS2, RABGEF1, CNTN6, PRKCB, SLC7A8, CTDSPL, TNIK, CLDN14, C6orf118, ERICH1, NCF2, MAL, IGF2BP3, MYOZ3, ZFPM1, AHDC1, LDLRAD4, ECRG4, COL11A2, KIAA0586, RAB5C, HOXB2, WIPI1, CNR2, ITPR2, MIB1, ITGAE, IQSEC1, DYSF, TPPP3, ELL2, GCA, UBAP2L, MFAP3, RCL1, CERS2, FCHSD2, GFOD1, RAI14, MXD4, PTGDR, COLGALT1, AICDA, AGO1, ADCY4, PVALB, FSTL4, SLC16A7, RALB, USP12, CAMP, ACTN1, BMF, RASGRP1, NCOR2, B4GALT1, NOS1AP, SEMA3B, ST6GAL1, CORO7-PAM16, NFX1, PCNX2, CD59, ALKBH5, HECW2, SHANK2, SLC25A12, PPP1R2, MYLK4, UBASH3B, CUX1, PDC, DTNB, EVC2, ABCC2, APBB1IP, EMX1, SETD4, ASAP1, RGS9, EZH2, HSD17B13, MSRA, LPP, RAD51B, FAM107B, RAPH1, PTK7, QRFPR, KIAA0513, KIRREL3, MITF, TFG, PEX2, TTLL4, ACTR1A, MS4A3, CMYA5, THADA, ZDHHC14, LY86, FNDC3B, BICC1, OLR1, TMEM268, RNF31, CARF, PAQR5, WAC, SDK2, MAST4, CXCR1, TRPM3, PTPRN2, ADGRB2, MYH9, HPCAL1, MAU2, SIRPG, UBE4A, EXOC3, BBS12, HEXIM2, NOXRED1, CYP26A1, INTS9, OR2D3, AMPD3, KAT7, RHBDL3, STAT5A, MAML2, ARMC12, THBS3, ART4, SYNJ2, PKIG, OR12D3, ELOF1, SNX10, ARNT2, KDM3B, TK2, NEU3, SLC39A13, STAU2, CDKL1, PLEKHB1, BAZ1B, GSK3B, RXFP4, KCNH4, FAH, HAUS8, TOP1MT, CDK14, TPD52L2, RIPK3, RAB7A, SLIT3, CDK6, ZNF3, DCAF5, CCDC92, CLEC11A, ABI2, KCNIP1, RORB, NDRG2, SNX1, PPCDC, ABCC1, MYO5A, MED12L, UST, GDPD1, RUNX2, REV3L, FGGY, USO1, PDIA5, SULT1C4, VEZF1, MGA, GRK5, CAB39L, SLC48A1, ABCC11, UBE3B, KIF13B, PLXND1, FRMD4A, GTF2IRD1, NR1I2, CDH4, PAQR6, NTRK1, BRD2, KCNE1, POLR2C, PRDM10, MRPS7, TMEM184B, BSPRY, IL40, HSF2, RALA, SDCCAG8, IFNGR2, ACOXL, ADAMTS9, BAZ2B, MYO16, ELK3, SMG1, FCN2, JMJD1C, TSHZ2, DCAF10, ZNF689, MGLL, TMEM182, AP1B1, ST3GAL3, CDC14A, GXYLT2, RNF19A, SIRPA, BHMT2, ARG1, CHIT1, MAD1L1, CSE1L, TAB1, FAM107A, ZXDC, PCDHA7, P3H1, CLMN, MAP7, HHAT, NPSR1, NYNRIN, GRB10, SCLT1, GDI2, RAB40C, THUMPD3, ANKRD66, CSF3R, CPNE8, MED21, CKAP5, RCAN1, NDUFAF6, GRIK1, EXOC2, ATP11B, USP33, FAM227A, RPS6KA2, SPOP, LRCH3, INO80E, JAZF1, YAF2, SEC14L1, AGK, CREB3L2, FAM13A, LCE4A, HECW1, NCLN, RAB3IP, XXYLT1, ELMO1, F12, QKI, DAAM1, HIP1, ATP6V1A, MRPS6, XYLT1, TIMM10, PRSS23, DNAJA2, USP7, MYO1B, DAB1, PKIB, ACOT13, OR6N1, SAMD12, CDKAL1, TBC1D19, LTC4S, JDP2, CCRL2, CROCC, SLC25A33, RPH3AL, CTSG, PSEN2, RASSF4, PITX2, ZC3HC1, SLC67A1, APMAP, IGF2R, MEFV, TERB1, BCAR3, MDFI, ZNFX1, APP, LMO7, PTDSS2, PWWP2B, SH2B3, TMEM229A, CSF2RB, COPS3, ENOX1, HLX, YPEL2, SLC23A2, ARHGAP18, CHSY1, SLC46A3, PLET1, ALX1, HNRNPUL1, CASS4, RNF13, HNRNPA1, SF3B1, TG, VPS53, CTNNBL1, C2CD2L, TBC1D24, ZMIZ1, NUDT6, IL4I1, CBFA2T3, SPATA13, C1orf216, NOTCH4, TBX2, TRIO, CMC1, PSRC1, ZFHX3, EHF, PEAK1, KIAA1671, TASOR2, CCDC88B, KCNQ1, EDEM2, SMURF1, STX6, C6orf47, FPR2, EXT1, RAC1, PRKCI, FBXW11, GALNT10, LSM12, HOXA2, ABLIM1, STXBP1, ADGRG3, KIAA0825, PHLPP1, SLC35H1, HNRNPLL, TFDP1, AFF1, KSR1, BCAS3, SLC24A4, SH3BP5, ACACA, FLT1, MGRN1, GMDS, CSF1R, TTLL5, IRAK3, FSAF1, DOP1B, JPT1, MTF1, ADGRL2, TBC1D23, LMBR1, PELP1, ZNF592, ZBTB47, KDELR2, MPRIP, DPP10, RECQL5, TNFSF13B, ARRB1, CDCP2, STK33, GPR176, RNH1, PLAAT5, KCNMA1, SLC38A10, LRMDA, CDCP1, ETV6, ADIPOR2, ITCH, CMIP, MYO5B, FURIN, ATP6V0A1, ANKS1A, SYK, TFEB, TTLL2, GATA4, HRH1, IRAK2, MMP7, MYO18A, MATCAP1, FAM124A, TP53I3, DPYSL2, PSMB9, PCNT, MEF2C, TMEM86A, TSGA13, MXD1, PREX1, ST7, ZNF710, FN1, GALNT11, EXT2, FBXW7, SCD, RBM47, BROX, NHERF1, ARL5A, PLTP, AOC2, CPB2, HDAC4, LFNG, SLC43A2, BTD, INHBA, SLC26A1, VXN, VWA2, TRIM38, PXN, SESN2, ZC3H12D, VAV3, SUGCT, LIMS1, SLC34A2, AP3S2, SLC25A13, ANKFN1, RBPMS, CHST11, SYNGAP1, BEAN1, FBLN2, RUSC2, MYB, EIPR1, IL1RAP, CDC42BPB, CDR2, PHF20, KATNIP, LARP1, KCMF1, CDKL2, TMEM132D, DPYS, ERBIN, CEP63, SLC25A18, CELSR1, S100A12, ASB2, RNF220, ABCA9, PHACTR2, ZRANB1, EMILIN2, DOCK2, MAN1C1, IRF5, WDR25, ITGA5, SEL1L, NLRX1, PTPN4, TXNRD1, KCNK17, PFDN1, MACF1, TAF9, ABHD2, FCER1G, RIMS4, P2RX7, DIP2C, TTC36, CDH5, IMMP2L, JAG2, ZNF362, HIPK2, RXRA, SLC2A9, CIB4, PWWP2A, CBFA2T2, PROK2, GALNT2, HK2, ANKRD50, CRADD, SMIM11, ERGIC1, ARHGAP27, DOCK5, SLC45A4, FYTTD1, SMYD3, PADI2, MGAT5B, CD300LD, PNKD, FES, AFAP1, NEK3, EP400, CX3CL1, SFMBT2, ZBED11, SDC2, ACTR3C, PCYT1A, ADD1, LRRFIP2, NPFF, OTOA, ACOT11, SMTNL1, INS-IGF2, LIMD1, RPS6KA1, ATP5MC2, PIRT, MYO1A, LRRK1, IQCE, M1AP, CRY2, ASB1, PTCD2, ADGRA2, ITGB3, PPP2R5C, NIPAL3, SAMD13, CYFIP2, CHIC2, LRRC41, PARD3, TPD52L1, NMT2, UNC5B, INSR, PLA2G4E, HELLS, GABRR1, SPTB, ADAM9, POR, SLC9A1, IGFBP4, CCDC34, NLGN1, SPAG4, BTBD9
Column: 13148_2022_1397_MOESM2_ESM.xlsx-Supplementary_Table_1-Unnamed_4
Caption: NK cell proportions were significantly associated with 1514 CpGs (FDR < 0.05, Additional file :**2**)  Additional file 2.. Supplementary tables

Genes (803): LMTK3, DIP2C, WSCD1, RERGL, RBFOX3, SLC50A1, BAIAP2, ROR2, SMAD4, SPTBN4, TRAF1, TGM7, DOCK5, SRRM4, DYDC1, UHRF1, STARD13, GOLM1, BTN2A1, POP4, PRKCB, CDC25B, PCCA, UNC13D, THBS1, ARHGEF10L, PBX2, HINFP, FNTA, LPP, SLC25A21, RNASEH2C, VSX2, PLB1, AUTS2, PLA2G4C, LTBP4, CAPN3, ANKRD11, MAGI1, EEF1D, EBI3, CHN2, DPYSL3, PLD5, GPR137B, TMPRSS2, TRIO, TFF3, KLHDC7A, LRMDA, RCN1, INTS3, SLC7A10, CDS2, DDX10, RAC1, TMEM163, S100A4, CNGB1, JADE1, ATP4A, NEK11, MAPKAPK3, NWD2, CMIP, TDG, RCCD1, FAM167B, GFOD2, CFAP276, PCDHA2, DPAGT1, MED13L, RGS12, INPP5D, ABLIM1, PIK3R1, MAP2, PTPRN2, GPR18, AKAP13, IYD, CAP2, SNRPD3, MORN5, ACSL1, CHST3, TMEM272, ZNF592, ARPC2, MUC2, NDUFB8, KRT12, MAST4, METAP1D, CDK5RAP3, PARVB, ADARB2, AGO2, TRAPPC9, ELAVL1, PPM1L, PNISR, ELOVL2, HLF, CDKAL1, IKZF3, CDYL, SKI, CD244, SCMH1, FTH1, POMGNT1, KRT85, ADGRG1, PRPF18, RFC3, SFSWAP, PACRG, STX6, ARL5A, POU2F1, KIF3B, NRXN3, IVL, DCTD, TATDN1, ING5, UQCC1, RNPEP, EVX2, GRIK2, RBM33, DIP2A, RNF166, MYO5C, MSRA, KIF15, TTC7B, DSG3, FADS2, GRAMD2A, CSNK2A1, GRIK4, PTPRR, RHPN1, CACNA2D2, WDR5, FANCD2OS, UVRAG, MTUS2, MED26, ZNF672, PRKAB1, CLEC12A, UMODL1, KANSL1, APOLD1, WDR64, POLR3K, SRRM5, KRTAP19-7, SPG7, ANO6, PIK3AP1, UBAP2L, BCL2L1, PLEKHA4, CD300LD, TRANK1, NXPH1, SCARB1, MTMR3, PRKCH, RPTOR, AKT3, EFNB2, MC2R, OSBPL3, SLC28A1, IGF2BP2, CARMIL1, TLDC2, C1orf56, TRA2A, GMEB1, SPHKAP, PRAG1, CSTPP1, UIMC1, FAM131C, TRIM6-TRIM34, GRM4, FAM53B, ATXN1, GNS, NT5C2, ABTB2, CACNG6, CISH, TNIK, ZFHX4, CRTAC1, PMEPA1, NHERF2, SCARF2, ANO9, ITGA8, GAPDHS, RAC2, PUM1, ACSF3, SNX24, GDF1, PTPRG, SORBS2, CUX1, MYO6, SH3GL2, SNUPN, RUNX1, SPINT2, OTULIN, ARSG, TET2, PGPEP1L, PCK2, QTGAL, COL9A3, CLASP1, FHOD3, CNOT12, PKIB, PABPC1L, RNF34, ST3GAL5, LHX4, NFATC4, PDE7A, RNF139, YJEFN3, PPP2R2C, ADAP2, STARD9, ZFPM2, ZNF423, JAK1, VAPA, KCNIP1, SLC25A13, CREBBP, RFTN1, SLC25A12, GSTCD, FOXH1, GCK, MMP1, KTN1, GOLIM4, SARNP, APBA1, MYH7B, PARD3B, SASH1, LGR5, MTUS1, ZNF581, STK39, DPCD, COLEC11, PDE10A, PTGER1, ZMIZ1, PARD3, XPC, UBE2O, KIFC1, PCMTD1, CLSTN2, PIK3CD, NSMCE2, TESK2, ZNF740, INPP4A, BCCIP, PPP1R16B, MTG1, NUCLEOLIN, SLC6A17, ZCWPW1, ERC2, PHLPP1, KCNK16, MTMR12, LRRC4, MYB, RAB8A, FHIP2A, SARDH, LHFPL5, MYF5, MINAR1, FLYWCH1, ACTN1, IGFBPL1, HSPA4, ARID1B, ATP2B1, ARHGAP45, EHMT2, POFUT1, R3HDM4, RNF103, CD200, PLXNB2, FOSL1, MDH1B, ZDHHC14, GPR19, TTC7A, NEK6, CACNB4, COL8A1, TSPAN5, AGPAT4, GRIN2A, STXBP6, NEDD4L, BTBD9, DNAH5, TRAK1, NOC2L, ZNF503, SMURF1, MRPL33, ESRRB, ELOVL4, PPP1R18, ALPK1, RGS19, TM9SF2, CCDC200, CUX2, MROH5, FSIP2, LIPH, CFAP107, LUM, COL20A1, UNC93B1, KLHL29, TNXB, PIK3R2, MEF2C, MCF2L, ABCB1, SND1, PSMB7, RHOA, NFKBIA, LY96, ODF4, CD72, ADGRG3, INPP5A, FHAD1, EIF2B5, PCDHGA4, VTI1A, PTPA, MAD2L1BP, EXT1, ARHGAP19, KIAA1614, SNU13, ITPRIPL1, KALRN, COG2, ARHGEF2, AKNA, CCDC42, RABL6, ACSM4, CD44, GAB2, RPL3, DRG2, PRR11, DGKZ, PRICKLE4, SYT3, ZBTB16, SSH2, ETV6, KY, CHST13, ALPL, MAD1L1, RAP1GAP, ZNF331, SYNJ1, DCLK3, NECAB1, PTPRE, ELFN2, OXGR1, BTN3A3, PLXNA4, FGFRL1, ARL8A, CMTM3, AP1M2, NUP43, SLCO4A1, JARID2, CABLES1, BRD2, PRR16, MUC3A, GAS7, PCDH15, FIGNL1, KCNB2, TACSTD2, SNX29, MOGAT2, LSMEM1, RPS6KA2, GALK1, CIRBP, PCSK6, DNAJC7, PRUNE2, HACE1, TCL1B, LYST, SULF2, PCSK5, MYO1E, ZNF710, ENPP2, MYO9B, TXNRD1, SDR39U1, ATP9B, KCNH4, TNFRSF1A, OGFOD3, TRAT1, MMRN2, ABCC4, ABCB5, HMCN2, P2RX5, GAPT, TNFRSF1B, PCNX2, ANKS1A, EML1, USP6NL, CEP83, GATAD2A, GRM1, DAB1, SYT17, ACER3, FAM178B, HOXB3, TNRC6B, CREB3L2, INSIG2, ASZ1, USP4, DAB2IP, TMPRSS5, TM7SF3, RSPO1, DIAPH3, GGNBP2, SH3PXD2A, DTYMK, RAD54L2, BTBD17, PIP4K2A, ITGBL1, RETREG1, FAM186B, NOS3, ROR1, MAP1LC3A, GNAQ, USP46, MSI2, ITPR2, DELE1, ADGRB1, DLGAP4, MPST, CRY2, ZFAND3, GMDS, ANKRD31, GPRIN3, ST3GAL3, SUGCT, TTC33, ELOVL7, CACNA2D1, LARP4B, GPC6, AKR1D1, ASAP1, CDC20B, STPG4, MAP6D1, NTN1, CAPN14, RASA2, SLC12A8, UNC80, RPL31, C6orf89, SLC41A1, SLC1A3, PRSS16, TPD52, METAP1, SGSM3, GNAO1, ACACA, MOSPD3, GDF5, COQ3, CFAP61, PSMD13, LRP6, MEST, TIAM2, AGAP1, SYT7, PDLIM2, CAPN9, ATP11A, HSD17B2, HDAC9, PHF21B, KLHDC4, PRADC1, RNF149, PTPN9, TACC2, MICAL2, UBXN11, SPRR4, LRIG1, NCK2, SPATA16, FBH1, CCDC81, LUC7L, PATE4, DNAJB6, ADCY4, CLPS, IL1B, NT5E, IRAK2, ADGRD1, MCAM, KIF13A, HIF3A, FAM24B, BCL10, NDUFV2, RPSA, SORL1, VWA8, DNM2, TLL2, CA1, SLC14A1, PTH2, MAML3, S100Z, RGS3, DDX4, MRC2, KCNE1, EPHX4, LCLAT1, PHGDH, SLC12A7, RIMS2, CDH4, ACSF2, CNDP2, ATG13, SLC47A1, SCNN1G, KMT2A, RALGAPA2, CHSY1, MARK2, COL4A1, FXYD6, ASRGL1, RAB10, DLGAP2, TG, USP49, SMG6, PHKB, TTC8, THRB, GRK2, CACNB2, ADCY3, SETD5, RIN2, NDUFA13, C13orf42, RBM19, CD151, PXYLP1, COL4A2, CLDN10, COL6A3, ZNF236, RPA3, ENG, SVIP, MYADML2, LDLRAD4, RPH3AL, CLIC5, GRHL2, TTLL11, DHRS13, MIA2, MCC, ATP4B, CCNY, NLRP11, PEAK1, ART4, XKR5, BLNK, GFRA3, SLC25A22, NOD1, TRIM15, BCL11A, RAD51B, PLCE1, CMTM7, FOXP1, RASAL2, UNC45A, RAMP2, PDE6H, SNTG2, ATP10D, UBASH3B, CSMD2, NAV2, CNIH3, PDE4A, ACVRL1, COL25A1, ADRA1A, CAPN13, KCNN3, TMEM68, NRAP, LOC728743, ADAMTSL3, TMPRSS6, CCN4, ETNK1, KCTD1, RERE, LRBA, PIK3R5, PRDM16, TIAM1, RBMS1, CSF3R, ZFAND1, DIO3, UBE2E2, SMIM35, RNF133, CFAP299, ABHD15, PLEKHG4B, GABRB3, CX3CR1, FGFR1, ZBTB7B, PDE3A, CRACR2A, ACTG2, SYT1, ANKRD17, CD36, TEX14, SGCZ, CYP26B1, RBMXL2, SH3GL1, PRODH2, LRRFIP1, OSBPL8, ANKRD24, MTSS1, BMP1, MROH2A, ZNF696, TGFBR2, MAP1LC3B, ZMAT4, ADAMTS2, UROC1, TAF4, UGGT2, PLA2G4A, ABCC8, CFAP77, CALCA, RXRA, RNF13, CTXN3, RGL2, MRPL23, NGFR, NOP2, HEG1, TLR4, EEIG2, RAB37, MAP3K20, LSAMP, DTNBP1, TBC1D2B, SLC45A4, NTRK1, VPS53, KRTAP17-1, CRADD, PLSCR3, SLC7A8, GPR160, SAMD4A, CD53, STN1, TNNT1, ADAMTSL5, NPHP4, ARHGEF10, ICE1, COL11A2, KIF1B, CDCA5, ZIC2, DHX32, ABL2, SPRR3, ATP2C2, MTPAP, IGF1R, GARNL3, CEP250, SCUBE3, DRAXIN, PPM1G, NCALD, TCAP, KANK2, CHD6, SNED1, FUCA2, ANKZF1, C5orf24, TSTD2, EMSY, SPPL2A, SSBP4, MTHFD1L, HIVEP3, DNAJC5B, CPLX1, SPART, TMEM158, COASY, MAMDC2, PIEZO2, PUS7, USP38, SLC2A9, PEX39, SOD2, LMBR1L
Column: 13148_2022_1397_MOESM2_ESM.xlsx-Supplementary_Table_2-Unnamed_8
Caption: NK cell proportions were significantly associated with 1514 CpGs (FDR < 0.05, Additional file :**2**)  Additional file 2.. Supplementary tables

Genes (23): LY75-CD302, NKAIN2, CD180, EDARADD, PARD3B, LCLAT1, LRRFIP1, PDE4D, ASZ1, IDI1, DST, IGF1R, ZNF331, HORMAD1, SRGAP1, TG, CTBP2, DCTN5, TAOK3, ESRP1, TMEM263, SFI1, ETNK1
Column: 13148_2022_1397_MOESM2_ESM.xlsx-Supplementary_Table_5-Unnamed_7
Caption: NK cell proportions were significantly associated with 1514 CpGs (FDR < 0.05, Additional file :**2**)  Additional file 2.. Supplementary tables

Genes (79): VAV2, RPTOR, SECISBP2L, MTARC1, ZC3H12D, DENND1C, GFI1, IGF1R, SCARA3, MAML2, EDN2, FAU, CERS4, PPM1H, ACVR2B, DENND3, ZNF579, MYH9, ARHGEF10, AP2M1, RRAS2, LDB3, CSF2, CCDC6, AHNAK, ATF3, EZR, PLK3, PRR4, BCL2L1, TNRC18, GNG7, TP73, SEZ6L2, MBLAC1, TRIM56, WDR26, THEM4, MBTPS1, MTURN, MYBBP1A, TMEM184A, RAB3GAP2, UNC45A, RASA3, GPR171, DHRS12, HMGA1, DDR1, PURA, BTNL2, FOXH1, ANKRD23, CDKAL1, EHBP1L1, SCN7A, PRELID1, PRAG1, SYNGAP1, MCUB, FKBP5, HDAC4, SH2D4A, DDIT4, AP1M1, LY96, PAX3, AXIN1, AP1G1, DCTD, IRF8, ZMIZ1, LTBP4, TEKT2, RPS6KA2, AP2S1, LARP4B, WDR83, PIK3IP1
Column: 13148_2022_1397_MOESM2_ESM.xlsx-Supplementary_Table_9-Unnamed_7
Caption: NK cell proportions were significantly associated with 1514 CpGs (FDR < 0.05, Additional file :**2**)  Additional file 2.. Supplementary tables

Genes (1092): MPZ, LIMK1, STK36, MACROD2, PRKCE, RTF1, LGR5, SLC12A7, NDST1, TMEM108, LAMA1, ERBIN, IL6R, RAB3GAP2, G3BP2, PRKACB, HIBADH, SDK1, GPSM1, FHDC1, CDH13, RIN3, CPSF1, RAP2A, DAB2IP, FBXO41, UBTD2, ZFHX3, TCF7L1, TXNDC15, KDM4C, SORCS2, INTS11, PLCB4, PDK1, PPP1R9A, ANK3, CREG1, KCNN2, LEKR1, NGEF, NEB, PLEC, MANF, ADGRD1, NUP153, EPS15L1, MAP3K9, SKAP1, S100A2, FKBP11, ACTR8, IL17B, CELF5, SEC63, DDX19A, IL18RAP, CYB561A3, GORASP1, ARMC1, SEPHS1, NDN, ANKRD42, ATP6V1A, PCDHB6, CACNA1D, LTB, ZNF484, ITPKB, TAPBP, LRBA, RAPGEF1, TTYH1, MMP13, PIEZO2, TENM4, C12orf42, NSG1, BTAF1, DGKD, AZIN1, ABLIM2, CCDC93, ODC1, TREH, DCLRE1A, MSX2, GJB4, AKIRIN1, SLC2A11, C1QTNF3, SYNM, MLST8, PLEKHJ1, PALM2AKAP2, TMEM18, SRSF9, C1QTNF8, DVL2, EPHB2, MRPS18B, TMEM106A, COMMD5, CPVL, CCDC148, MAP1A, CEP192, CRY1, SLC8B1, SLC22A17, MMP17, PALLD, SLC4A11, MLLT3, PITPNM2, SHANK2, LRAT, ECD, RORA, PLBD1, IGF2BP1, KCTD13, DDX25, TNS1, GABARAP, VEZF1, SRP14, ZNF296, HHLA2, SHCBP1L, KLK11, SPRED2, FGFRL1, DHCR7, LSM2, SPOCK2, CMTM4, ZFHX4, TMCO4, LONP1, NEDD4L, FER1L6, HDLBP, TSPAN5, ADGRA3, STXBP5, METAP1D, ABTB1, CLTCL1, SMURF1, CHD4, FAM114A1, ARL15, NELL2, PSMD6, CHCHD6, PRODH, PNPLA7, BCL2L1, ATP5F1C, PRR12, ETAA1, GPR61, RSU1, UBA6, MAML3, TACC2, SLC20A2, ARID3A, ARAP1, PDE4B, RAB30, PLCG2, MLH3, KDF1, MIEN1, GPR139, BORCS6, PAK6, ZNF780A, APCDD1L, CBS, CCSER1, ZNF572, ZNF672, SLC39A10, RELN, GDF6, NPAS3, BMERB1, SLC26A9, RTTN, PGBD2, LARS2, ZFP69, VAC14, TAAR2, USP54, TBL3, DNM1, GAS2L1, CYB5D2, CLN5, BICC1, SRSF5, SATB2, CD53, CHEK1, OXSM, CHLSN, ARAP2, CUX1, MTOR, ZBTB25, AGK, NELFA, RSPH14, HMCES, CCDC50, RIMS3, ANKRD27, ACTA1, IGF2BP3, SMAP2, DENND1A, GPC1, KLK6, CETP, FCRL4, WDR59, RANBP3, STARD6, DGKE, RANBP9, LRP1, SUOX, TMEM68, PDCL, TM9SF2, CAMKV, NAT1, C2, HACD4, GASK1A, GNG7, PDSS1, PPP3CA, TFCP2, MMP14, DNAJB14, ACVR2A, TERB1, ATP6V0A2, SETBP1, GAB2, SECISBP2, SRP9, ATP6V1B2, GALNT14, COQ2, ITPR2, PRRT3, ADGRV1, TRIM72, SAMD14, PHAF1, NOL3, RANGAP1, SCAMP2, GRK4, URI1, TRIL, BTBD6, MED23, CYB5R5, DOCK4, CHD3, BUB1, TACC1, MAFF, AUNIP, ADARB2, MYO3B, LINGO2, GSG1, PEPD, PKP3, CDC16, GRP, DEPDC5, FBXO24, ARHGEF12, LMO7, USP6NL, OR2Y1, IL17RD, LCK, RAD18, TRIM40, ATXN7L1, ALDH1A2, EMC6, SNTG2, CCDC178, NCOR1, GRAP2, RADIL, CHID1, RXRA, GRM1, KCNIP4, ESYT3, NDC1, BRD8, NAPRT, PDHA2, PARPBP, CTSD, TNFRSF1B, ANKS1B, DACT1, HOXC4, CCNY, KBTBD3, INS-IGF2, GNA12, HS2ST1, FBRSL1, SND1, LDB2, ELANE, TCERG1L, GLI3, NSMAF, VOPP1, ANKRD13A, PDE1A, PHLDB2, TWIST2, BICD2, FTO, SYT16, TTC34, IGF1R, FAT3, LHX4, HDGFL3, SLC30A6, TERT, CSMD1, GRIK4, CELF4, HEMGN, CELF6, DNAI1, GRINA, CSDC2, PCK1, WWC2, ASNS, BAP1, CACNA2D1, SIRPD, LARP4, PGBD1, CEACAM21, FBLN1, DNAJA4, DHX38, FADS1, THPO, CDA, RGS9, NDUFC1, ZNF358, AHNAK, GATA4, ACSS2, MED12L, CCDC14, SLC6A5, USP14, SACK1H, VAV2, NDNF, UBAP2, USP3, VTCN1, GPX7, CDC123, MEIS2, ERBB2, C1orf159, IL21R, PRMT6, CEACAM19, PDE5A, CYFIP2, SULF1, SLC9A4, FAT2, CDKN1C, PCDHGA4, PLEKHS1, PEBP4, DVL1, TFF3, STOX2, ATG7, MAP3K7CL, BOK, S100A5, LSM4, ZNF160, PSMD3, ARID1B, ENTREP2, GTPBP1, SFXN5, CNNM1, CALD1, ELAPOR2, AIF1L, ZNF180, LHFPL3, NR5A1, SH3BP4, ADRM1, NDE1, GTF2H4, CLCN3, FRMD4A, HLA-DQB2, BARX2, TBC1D22A, ATP23, PODXL2, RCC2, TOLLIP, ADD1, FOXN4, CNNM4, NCLN, SF1, MSRA, PALD1, HNRNPH3, NDUFA12, UNK, DOK4, AP3B2, ZIK1, KRTAP4-3, TCF12, SPC24, SMC3, CKB, ANAPC16, PLEKHA7, MUC15, PKIG, MINPP1, SYT17, KIAA0232, ADAD1, BAIAP2L2, PRPF40B, MAP3K19, WWOX, HDC, UROC1, ISLR, GMPPA, POLR2B, BCL6B, PXYLP1, USP40, TRIM68, ACTR3, HIVEP3, RHOJ, FBXO38, PARVA, SUCLG2, DIP2C, ADGRF3, CD276, LRFN1, GLIPR2, ZNF436, MEMO1, ABCG1, EIF5, CAB39L, RAD52, FHIT, CDADC1, CDS1, ADAM28, ARHGAP5, PIK3R1, AKAP12, BNIP1, MAEA, PTPA, LMO1, PDE4D, DYNC1H1, GIMAP1, PTPRC, MBNL2, INSYN1, DDX59, NIN, LRTOMT, MS4A1, NOS1AP, C14orf93, XRCC2, SIN3B, RGMA, RAB42, EPB41L3, CREBBP, MBTPS1, RBFOX2, ABCB11, NASP, AKAP1, TNRC6A, MED7, RAB12, FMN2, CCR6, MTMR9, TBC1D10A, ZIC1, ATL1, PRKAG2, ELOVL7, PGAP6, PRDM8, PREX2, MB21D2, CBY1, WDR89, ZBTB38, SYNE2, DLGAP3, FANCE, LIPE, MFAP3L, C5orf24, SLC12A4, PCID2, TRAF3IP3, TAF3, DENND2C, P2RY6, PRKAR1B, OR5B3, IQGAP2, FCN1, ZNF248, RHBDL2, MEGF10, PRR4, UNKL, FAM107B, TMED6, TSLIG3C, MYBPC2, DYSF, PDK4, KRT32, SMG6, PTPRN2, C7orf25, FGF14, RIMS2, ZNF696, ABCC3, ZNF174, WDFY2, XXYLT1, CDK13, SPSB2, OR4C6, MAL, ERI3, DEFB136, RAPGEF3, SHMT1, JADE1, PIWIL3, RHOD, BRF1, TSPAN17, BMP2K, OLFML2A, SLC7A1, ETS2, GCLM, WDR62, GRIA4, SLITRK3, ABHD6, CSRP2, HLA-DMA, ALG6, KCTD16, NAT16, WSCD2, HNRNPU, FEZ2, CRAMP1, UBE2F, APEH, NDUFA8, ZNF395, SMAD7, ZFP1, LRPAP1, SCAMP1, MOB3C, FGFR2, MGLL, RUSC1, TJP3, TAF7, ZNF77, SLC16A1, FLNB, CREM, EXOC5, RPA1, RTN4R, TNFSF11, PRKAR1A, SPRY4, GIPC2, PLA2G4E, EBF1, SPATC1L, PTER, IRX1, NQO1, ZHX1-C8orf76, EPB41L4A, KIAA1191, CNOT8, BAALC, CALCRL, SLC5A6, VPS29, TRAPPC10, PROX1, NWD2, ASH2L, GPBP1, ILF3, SPATA31H1, HERC2, BCL2L13, ZC3H11D, CDC20, TPTE, SMPD3, HES4, TCAF1, CPEB4, AKAP13, HERPUD2, SMYD3, CFAP70, ANK1, RAB22A, SH3D19, PCGF6, ZNF776, LIN52, SARNP, LSP1, TTLL10, TAAR6, TRPC1, PPM1L, CBX3, UBE2Q1, CXXC1, ELL, CCT8, KIAA0513, ABCC5, SAMD12, LRRC58, PTPRM, KCNN3, CBFA2T3, RBM5, BCL7A, HTRA1, SLC35F6, OTOF, LRRC31, NPLOC4, EPHA4, MALRD1, SGSM3, SLC25A29, SETDB1, TMTC2, PPP1R9B, NCK2, CMTM2, TRIM54, LSAMP, CACNA1E, DORIP1, ETS1, SMARCB1, OR5H2, ATP11A, CDHR1, KDM5A, ZNF502, ZEB2, VEZT, PRDM16, EFHD1, RNH1, SSBP1, SLC16A3, MYO10, ELFN1, EHD2, DKK3, ATOH1, VEPH1, ITPA, SOX17, RFX2, GLE1, IRF8, DNAJC1, EYA3, MCF2L, CPNE5, HRH2, PARD3, ZNF23, CDH18, NAV2, PDHB, TSSC4, PRKCG, COL4A1, WDR46, HMMR, KANK4, ITLN1, IDO2, DUOX1, MED13L, BEST2, KIFC1, PDCD1, HIF1A, CBX1, TRAPPC9, EVI5, DENND6B, PRKCH, CLIC5, CYB5D1, DFFB, SNRNP40, FNBP1, FGF23, RAB11FIP3, C4B, TPGS2, PHETA1, UBE2L6, ORMDL3, GRK3, DNASE2, PLA2G2A, ST6GALNAC3, BLM, FYN, GPR52, ENTPD1, MKNK1, ADRA2A, SLX4IP, ACAN, CMPK1, DLG2, ALOX12, ZNRF2, FKBPL, MAZ, CEP104, GNB5, AKT1S1, GIN1, TEX261, SPATA33, GRIK1, PARP1, SBSN, PNISR, CMC2, SLC25A48, CABLES2, NECAP2, VWDE, FIBCD1, PRRC2A, OAS2, PTOV1, CREB3L2, DENND5B, HMGXB4, PHF19, RUNX3, DHX8, STAT6, EID2B, ARMC8, REM1, CAVIN2, CDK6, SETDB2, TRMT9B, DNAJC13, CADPS, TBC1D15, PITPNM1, TMEM150C, STAU1, TRMU, ERN2, PLIN4, DGKZ, PIP4K2A, DAAM1, HARS2, RMND1, SAMD5, MAP3K6, GLTP, UBAP1, PCOLCE, AHCYL1, TCEA2, CDK1, SNAP91, CORIN, DLGAP1, CAMTA1, PSPH, SHKBP1, SLCO3A1, AIMP1, KCNMA1, ABI2, CARD18, FOXP4, KCNJ1, PDGFRA, NBPF20, MRPL50, MAP2K5, NECTIN1, MAP3K7, RGL1, ITGA9, ZNF217, MPZL3, ARHGAP18, CEBPE, SPRYD4, RUNX1, CASZ1, ADAMDEC1, SPC25, MYO5B, TTPAL, CFAP298, MAP7, CEP57L1, HARS1, ATP5PO, ANKRD11, C1orf53, DPYSL5, TRAIP, GNAS, TBC1D19, CD302, EMX2, OPN3, UBAC1, SLC39A3, SLC12A8, CDC7, KLHL6, PTPRN, JPH1, ENTPD4, GPD2, MAD1L1, PPP4R3A, SLC30A7, TSPO2, TBXAS1, ABO, GLT1D1, GJB6, POLRMT, ABAT, PMEL, C1orf198, RBM4, NACA, SPIRE1, SORBS2, ABCC4, ZMIZ1, GNG13, ERVMER34-1, PLEKHG4B, PRDM6, ZRANB2, ATP2B2, NPTXR, SLC15A4, MRPS12, KCTD4, SIK2, CAMK1G, KANSL1L, LMO2, SMYD4, EPS8L2, ENPP5, SEC22B, TNR, SAXO4, MAP4K1, AGBL4, NXPH1, SLCO1C1, TNNT2, PPP2R2B, HAPLN4, NFATC1, AKT1, ROCK1, ELMO3, UBXN7, H3-3B, DYNLL1, DNAH7, IL4I1, PKP1, GNAL, MRNIP, SGIP1, GPER1, CFAP97, MTUS2, ZNRF1, EEPD1, AKAP6, POLR2D, MGRN1, AUTS2, ZNF444, TMEM184A, SLC25A16, PUF60, FARP2, BTBD7, SESTD1, SLC6A2, ALOX5, PARL, THTPA, AARD, MCRIP2, FOXK1, TMEM51, RBBP8, FKBP4, KIF7, CYB5B, ARHGEF10, CWH43, RGL2, LRRFIP1, DUSP4, METAP1, PDGFD, TRAP1, TIA1, LAPTM4A, OTX2, HLA-DRA, OBSCN, CNGB1, IL21, KPNA1, RPTOR, LRRC25, PDCL3, IGFBP4, ERC1, USP24, TSPYL1, GNAT1, GABRB1, SNRPB, DLGAP4, TMOD3, SNX30, PMS1, ETV6, POLR1H, KCND2, PXN, LYST, CLSTN3, EML6, GTF2B, RPS15A, CAMSAP1, PAX6, SFMBT2, KRTAP10-4, SYNPO2, PRMT7, NTRK2, SHC4, GNA15, TPO, KCTD21, PTPRS, FEZF2, ADORA1, FMNL1, RBM4B, FOXO3, ZNF410, FJX1, MAVS, LFNG, HMX3, PACSIN2, TLX3, SSBP3, LCE1B, ERRFI1, GINS4, TPD52, HECW1, FOXK2, GRB10, TMEM229A, DYNLT2B, SHROOM3, GTF2F2, TDRD9, USP4, FAM91A1, HES5, PALM, DIS3L2, IFT88, CLEC2D, TOP3B, CTBP2, CGNL1, PCBP3, SQLE, DMTN, MYH10, MUC6, VIL1, CYP1A1
Column: 13148_2022_1397_MOESM2_ESM.xlsx-Supplementary_Table_16-Unnamed_3
Caption: NK cell proportions were significantly associated with 1514 CpGs (FDR < 0.05, Additional file :**2**)  Additional file 2.. Supplementary tables

Genes (95): SMURF1, LSAMP, TRAPPC9, CD53, RXRA, NWD2, HIVEP3, USP6NL, C5orf24, SGSM3, RIMS2, TSPAN5, ZNF672, JADE1, TM9SF2, MAD1L1, CREBBP, SYT17, ARID1B, NEDD4L, CUX1, FGFRL1, LRBA, GAB2, MED13L, DAB2IP, PARD3, RGL2, IGF1R, SARNP, CREB3L2, NAV2, PRKCH, MAML3, SND1, TFF3, PIP4K2A, CCNY, ITPR2, DLGAP4, LHX4, TPD52, RPTOR, GRM1, ABCC4, MSRA, SMG6, PTPRN2, TMEM68, COL4A1, CLIC5, ANKRD11, ZNF696, ADARB2, PIEZO2, RUNX1, AUTS2, PLEKHG4B, MCF2L, ATP11A, SLC12A8, KIFC1, UROC1, CACNA2D1, USP4, NXPH1, PCDHGA4, SLC12A7, SORBS2, LGR5, GRIK4, ELOVL7, SNTG2, DGKZ, ZMIZ1, MTUS2, PPM1L, DIP2C, ZFHX4, KCNN3, ADGRD1, TACC2, LYST, LRRFIP1, METAP1, ETV6, PIK3R1, TNFRSF1B, ARHGEF10, CNGB1, AKAP13, PRDM16, NCK2, PTPA, BCL2L1
Column: 13148_2022_1397_MOESM2_ESM.xlsx-Supplementary_Table_18-Unnamed_3
Caption: NK cell proportions were significantly associated with 1514 CpGs (FDR < 0.05, Additional file :**2**)  Additional file 2.. Supplementary tables

Genes (7): SF1, ACY3, TAF4, RBM14, UGP2, PAF1, CNOT2
Column: 13148_2022_Article_1397.nxml--Gene
Caption: cross-validation approach to determine the optimal alpha and lambda values (model 3: alpha = 0.**4**)  Top ten CpGs associated with disease severity as selected by the elastic net modelSF1TAF4ACY3RBM14RPL23AP7PAF1C1orf213CNOT2UGP2

Paper: PMC9805090
